Paper: PMC12209750
Source: Rummagene, which extracts columns of genes from supplementary tables. Genes are given as human symbols even where the study used another organism, and not in the table's order.

Column: ART-77-817.nxml-Table_1-Unnamed_0
Genes (6): CD5, CTLA4, FBLN7, IL10RA, SLAMF1, STAP1

Column: ART-77-817.nxml-Table_2-Trans_score; ART-77-817-s001.pdf-5-TNFRSF14
Genes (10): CXCL10, CXCL9, IDO1, LAIR1, LILRA4, PDCD1, PNLIPRP2, TIGIT, TNFRSF14, TP53BP1

Column: ART-77-817.nxml-Table_3-Unnamed_0; ART-77-817-s001.pdf-11-Gene
Genes (22): CD27, CD274, CD48, CD5, CTLA4, CXCL10, CXCL9, GP1BB, IDO1, IL10RA, IL2RA, LAIR1, LGALS9, LILRA4, PDCD1, PNLIPRP2, SLAMF1, SLAMF7, TIGIT, TNFRSF14, TNFRSF9, TP53BP1

Column: ART-77-817.nxml-Table_4-Gene; ART-77-817-s001.pdf-12-Unnamed_0
Genes (16): CD5, CTLA4, CXCL10, CXCL9, FBLN7, IDO1, IL10RA, LAIR1, LILRA4, PDCD1, PNLIPRP2, SLAMF1, STAP1, TIGIT, TNFRSF14, TP53BP1

Column: ART-77-817-s001.pdf-4-CXCL9_PDCD1
Genes (9): CXCL10, CXCL9, IDO1, LAIR1, LILRA4, PDCD1, TIGIT, TNFRSF14, TP53BP1

Column: ART-77-817-s001.pdf-7-LAIR1
Genes (8): CXCL10, CXCL9, IDO1, LILRA4, PDCD1, PNLIPRP2, TNFRSF14, TP53BP1

Column: ART-77-817-s001.pdf-9-Gene
Genes (9): ARID5B, CTLA4, IL2RA, LRIG1, MAF, PDCD1, ST8SIA1, STX1B, TIGIT

Column: ART-77-817-s001.pdf-10-Gene
Genes (9): CXCL10, CXCL9, IDO1, LAIR1, LILRA4, PDCD1, SLAMF1, TNFRSF14, TP53BP1
